Gene lists read by software from the paper's tables and supplementary files (Rummagene). Names were converted to human gene symbols, whatever the organism studied; row order is not kept.

Genes (5): FSTL1, HDAC9, UPP1, P2RY1, FST
Column: 42003_2026_10741_MOESM5_ESM.xlsx-Suppl_Fig_5d-Unnamed_9

Genes (6): FSTL1, ESR1, MMP9, AUTS2, PLAC8, IL1R2
Column: 42003_2026_10741_MOESM5_ESM.xlsx-Suppl_Fig_6d-Unnamed_9

Paper: PMC13793613
